Paper: PMC7528330
Gene lists read by software from the paper's tables and supplementary files (Rummagene). Names were converted to human gene symbols, whatever the organism studied; row order is not kept.

Column: 13048_2020_Article_710.nxml--Gene
Caption: group (WTAP expression is lower than Q1). Then, we compared the expression differences of **2**  Significant genes among prognostic genes in the red module when comparing expression difference in WTAP low expression group and high expression groupFAM76AHBS1LMPDU1UBE2MPSENENNRBP1
Genes (6): FAM76A, HBS1L, MPDU1, NRBP1, PSENEN, UBE2M
